Paper: PMC9792524
Gene lists read by software from the paper's tables and supplementary files (Rummagene). Names were converted to human gene symbols, whatever the organism studied; row order is not kept.

Column: 41467_2022_35661_MOESM5_ESM.xlsx-Sheet1-Supplementary_Data_3_Recurrently_disrupted_genes_in_NOA_cases_in_the_GEMINI_cohort
Caption: disease variation as ‘(Likely) Pathogenic’ according to the ACMG guidelines. We observed only 25/221 (11.**3**)  Supplementary Data 3
Genes (25): VCF1, CELSR3, SH3TC2, NOTCH1, C1orf146, DCAF12L1, CCDC33, TSSK4, CSMD1, ZNF610, NFKBIB, SPATA20, PCDHB3, FBXO15, M1AP, PACRG, PLA2G6, U2AF1, TDRD9, HCN4, SLC4A2, CCDC89, PNLDC1, PLD6, TTLL9

Column: 41467_2022_35661_MOESM7_ESM.xlsx-PPI_genes-Unnamed_1
Caption: cases with predominantly monogenic NOA, as seen in GEMINI, a gene pool of roughly 62**5**  Supplementary Data 5
Genes (182): SYCP3, SYCE1, SLX4, POC1A, FGF17, NME7, CEP290, DNAI2, REC8, CDC45, SPIDR, CYP11A1, PANK2, PLK4, BRAF, RSPO1, SOX9, DNAH1, AKR1C3, XRCC2, DCAF17, STRA8, NOTCH1, CATSPERE, DMRT1, FSHB, MAP3K1, SIRT1, PROKR2, RELN, NLRP3, CYP26B1, CHD5, KASH5, SLC26A3, DCC, SRD5A2, STAG3, CYP21A2, UBE2B, SPO11, RNF17, HSF2, RNF220, TAF4B, CBX2, NR0B1, SSTR3, RSPH3, TEX15, HSD17B3, CEP72, ME1, TDRKH, RNF212, VAMP7, AURKC, TACR3, SEMA3A, SUN5, TOP2A, DCAF4, TEX11, DNAI1, ABCA1, MC4R, GTSE1, ERBB4, DNAAF19, IL17RD, FLNA, MDC1, HAUS7, DNAAF5, BMP7, SRA1, AMHR2, CCDC39, UBR2, NFKBIB, SOS1, PROK2, CFTR, DNAH9, HYDIN, RSPH9, FANCA, ANOS1, USP26, TAC3, LHCGR, PKD1, KISS1R, LHB, TDRD9, POLN, FSIP2, FSHR, FGF8, SOX2, BRDT, EZH2, DNAAF2, TLR1, RSPH1, AR, DNAAF6, BUB1, PSMC3IP, BAX, MAP2K2, DNAAF4, PLXNA1, MEIOB, PNLDC1, CYP17A1, TDRD12, CFAP251, CCT6B, FOXM1, ATP2B4, DNMT3B, INSL3, INHBB, AMH, NR5A1, NANOS2, STX2, DICER1, DMC1, BMP4, CYP11B1, GATA4, RNF213, FBXO15, CYP19A1, DRC4, GNRHR, HIF3A, PLA2G6, GNRH1, DNAAF11, DYRK3, PACRG, NRAS, SOX3, AK7, BRCA2, DNMT1, KDM3A, VHL, PDHA2, NOS1, CEP250, HESX1, CCDC40, E2F1, TFDP3, SPATA16, TERB1, TDRD6, MAMLD1, CHD7, FGFR1, HSD3B2, APOA1, CEP135, TRIM37, CLTC, DPY19L2, MTOR, TDRD7, SYCP1, WT1, CLCN2, CATSPER1, AKAP4, SPTBN2, EPHB1, MKKS, BBS1, FANCM

Column: 41467_2022_35661_MOESM4_ESM.xlsx-Supplementary_Data_2-Gene_wgEncodeGencodeBasicV19
Caption: clinical testing. Potentially diagnostic variants classified as “Pathogenic” or “Likely Pathogenic” were identified in **2**  Supplementary Data 2
Genes (175): TGIF2LX, ROM1, LDAF1, ZIC5, RAB11FIP5, TLR1, GNAT1, SMIM1, CELSR3, ST6GALNAC6, GSG1, HCN4, PROCA1, EZH2, STAG3, POLN, AKR1C3, MAGEA3, OVOL3, SPANXN1, SIRT6, CBX2, CCT6B, LUZP4, FMO2, HBA2, SH3TC2, BAX, CYP26B1, HIF3A, CCDC15, DNMT3B, ADCK2, ZNF543, ZFHX4, PLD6, SPIDR, GTSE1, ZNF646, TTLL2, DICER1, SIRT1, CT47B1, UNC13C, POTEJ, ZMYND15, U2AF1, CRIP3, DCAF17, TOP2A, STPG4, USP9Y, AFG1L, MAGEB18, SSTR3, YBX3, AK7, FNDC7, CDC45, ZNF268, TTLL9, SLC25A31, VWA3A, TPBGL, CCDC89, TDRKH, CCDC38, CSMD1, C16orf96, INHBB, TGIF2LY, DCAF4, TMEM63C, MS4A14, BRCA2, STRA8, SHOC1, TERB1, ABCG4, C2orf78, ZMYM5, EPHB1, DDX3Y, TUBA3C, SSX3, TMEM225, FBXO15, AXDND1, ZFY, CCDC7, C1orf146, MYH7B, OLAH, FAM24A, ZNF782, TFDP3, ZSWIM2, SPOCD1, TSSK4, CEP72, VCF1, CLTC, GARIN5B, FANCM, RTBDN, SLC30A3, NOTCH1, ATP6V0E2, YY2, NEIL2, ME1, BBS1, HSPA4L, KASH5, SPATA31G1, DCAF12L1, MAGEC3, PACRG, ZNF610, DNAJC5G, TDRD9, USP42, RNF213, TDRD12, ZNF138, RSPH1, LRRD1, TPGS2, SPATA31D1, ZFR2, JHY, PAPOLB, C16orf46, SMPD2, RNF212, NME7, SLC4A2, CEP19, POC5, MKKS, MAMLD1, PARP11, CCNYL1, AKAP4, AOC2, VCX2, VCX, RNF17, NR0B1, GOLGA6A, CMTM1, CCDC33, NFKBIB, SESN3, ZNF512B, POU4F2, DMC1, FSIP2, FOXR2, STPG1, MROH9, PNLDC1, SPACA3, KCTD19, CHD5, PCDHB3, FOXM1, PACC1, CLCN2, HDGFL1, XRRA1, TEKT3, PMP22, ATP2B4, H1-6

Column: 41467_2022_35661_MOESM6_ESM.xlsx-Sheet1-Supplementary_Data_4_Prioritized_NOA_genes_linked_to_Mendelian_diseases_in_OMIM_database
Caption: Mendelian disease genes in OMIM, an online database of Mendelian traits. For the fifty-one (2**4**)  Supplementary Data 4
Genes (55): AK7, TLR1, CDC45, CRTC1, CEP250, CYP26B1, POC1A, PLA2G6, STAG3, RNF212, ZFHX4, BRCA2, ROM1, FANCM, ESPN, CEP19, FSIP2, VHL, ZFHX2, PMP22, MAP3K1, BAX, SLX4, NR0B1, MKKS, NOTCH1, CCDC40, TDRD9, CBX2, PLK4, RSPH1, TOP2A, OPLAH, ZMYND15, HCN4, DNMT3B, SH3TC2, GNAT1, HBA2, MAMLD1, RNF213, DICER1, NEK10, SMIM1, CLTC, BBS1, PROK2, SBF1, EZH2, SPTBN2, CLCN2, BUB1, COL11A2, USP9Y, DCAF17

Column: 41467_2022_35661_MOESM3_ESM.xlsx-Supplementary_Data_1-Unnamed_1; 41467_2022_35661_MOESM3_ESM.xlsx-Supplementary_Data_1-Unnamed_2
Caption: We prioritized rare (minor allele frequency <**1**)  Supplementary Data 1
Genes (221): POC1A, PPM1J, BUB1, PAPOLB, ABHD1, CT47B1, ZNF646, POU4F2, SMIM1, USP42, AFG1L, MDH1B, RNF17, TSSK4, NEIL2, MKKS, TLR1, PROK2, GSG1, GNAT1, ESPN, COL11A2, AK7, SSX3, NEK10, SYPL1, DYRK3, CCDC33, CRIP3, USP9Y, ARHGAP28, TERB1, CLTC, SPIDR, TDRD9, CLCN2, ZNF543, UNC13C, HDGFL1, ABHD16A, PLD6, YBX3, DNMT3B, SBF1, POTEJ, KASH5, SHOC1, SPATA31D1, NFKBIB, STPG4, FSCN3, TTLL9, MAGEA3, PMP22, HCN4, PLCD4, MAP3K1, C16orf46, CHD5, ATP8B3, ZNF512B, EPHB1, ATP2B4, ALLC, ZNF268, SPANXN1, ZFR2, SYCP1, CEP250, FMO2, ST6GALNAC6, DCAF4, YY2, TGIF2LX, OVOL3, C1orf146, STPG1, GOLGA6A, SPATA31G1, KCTD19, FAM24A, POC5, GARIN5B, MS4A14, MYH7B, STAG3, STRA8, DICER1, ADCK2, TDRD12, C2orf78, PLA2G6, AOC2, FANCM, HBA2, CBFA2T2, TMEM63C, SLC30A3, ZMYM5, SIRT6, HIF3A, CEP72, C16orf96, FOXM1, H1-6, U2AF1, MAGEC3, DCAF17, VCX, SESN3, FNDC7, CCDC38, SSTR3, TGIF2LY, ZNF138, PCDHB3, ROM1, RTBDN, TDRKH, ZFHX2, CMTM1, RNF212, BAX, VWA3A, ZMYND15, ZNF782, AKAP4, FBXO15, PARP11, SLC25A31, CCDC40, LRRD1, CYP26B1, VCX2, NME7, VHL, POLN, BRCA2, CCDC89, PACC1, SIRT1, CHCT1, SPATA20, PCBP3, LUZP4, SPOCD1, SPTBN2, ZSWIM2, TEKT3, VCF1, JHY, TPGS2, OLAH, PNLDC1, CCNYL1, ZFHX4, M1AP, XRRA1, EZH2, FOXR2, HSPA4L, PACRG, AKR1C3, TOP2A, MAGEB18, OPLAH, SMPD2, RNF213, RAB11FIP5, CCDC15, PLIN2, SH3TC2, TTC39A, TUBA3C, DNAJC5G, CRTC1, SLC4A2, MDC1, CSMD1, CDKL2, XKR3, DMC1, ZIC5, TPBGL, TTLL2, MAMLD1, DCAF12L1, CEP85, KPNA5, BBS1, RSPH1, CCT6B, ATP6V0E2, SPACA3, DDX3Y, PLK4, TMEM247, INHBB, NR0B1, LDAF1, CELSR3, BAZ1A, CEP19, ME1, CDC45, TMEM225, DPEP3, ZFY, SLX4, ABCG4, SPAG4, MROH9, GTSE1, PROCA1, FSIP2, CCDC7, CBX2, AXDND1, TFDP3, ZNF610, NOTCH1

Column: 41467_2022_35661_MOESM3_ESM.xlsx-Supplementary_Data_1-Unnamed_16
Caption: We prioritized rare (minor allele frequency <**1**)  Supplementary Data 1
Genes (213): FOXM1, SPATA20, DYRK3, ZFR2, SSX3, STAG3, SLX4, TDRD9, NME7, ATP6V0E2, RTBDN, OLAH, PMP22, SYCP1, PCDHB3, CCNYL1, CCDC89, POTEJ, C16orf46, COL11A2, PROK2, HDGFL1, SPIDR, INHBB, DICER1, FAM24A, ROM1, VHL, ZNF268, CEP250, SH3TC2, VWA3A, MAGEA3, HSPA4L, UNC13C, MS4A14, PROCA1, ZNF512B, HIF3A, GARIN5B, CBFA2T2, SIRT1, EPHB1, C1orf146, CELSR3, MAGEC3, PARP11, PLIN2, XRRA1, PACC1, PLCD4, CYP26B1, OVOL3, CDC45, MKKS, DCAF17, CEP72, AOC2, ZIC5, FOXR2, SLC30A3, PCBP3, POC1A, ADCK2, CDKL2, TOP2A, ZFHX2, FBXO15, KPNA5, SBF1, PLD6, SPANXN1, YBX3, PACRG, MAP3K1, TERB1, LDAF1, POU4F2, GOLGA6A, C2orf78, LRRD1, PLA2G6, TDRD12, AKR1C3, FMO2, PLK4, RSPH1, NEK10, KCTD19, STPG4, FSIP2, ZNF138, C16orf96, POLN, DNAJC5G, CCDC40, XKR3, ABHD1, ZMYM5, TTLL9, PAPOLB, EZH2, VCF1, NFKBIB, SMPD2, CEP19, ATP8B3, GNAT1, ABCG4, DPEP3, CCT6B, TSSK4, CHCT1, BBS1, BUB1, AKAP4, CLCN2, ZNF646, AXDND1, MDC1, FSCN3, HCN4, MAGEB18, SPAG4, TUBA3C, DNMT3B, ZNF610, YY2, ZFY, SPTBN2, ABHD16A, FANCM, CLTC, TMEM225, SLC25A31, LUZP4, TTC39A, RNF213, CBX2, FNDC7, DCAF4, SLC4A2, ME1, SYPL1, ALLC, STPG1, CEP85, ZMYND15, ZNF782, CRIP3, USP9Y, RNF17, MAMLD1, CCDC38, PPM1J, SMIM1, ST6GALNAC6, CSMD1, CCDC7, OPLAH, CMTM1, TPGS2, TPBGL, BRCA2, DDX3Y, CRTC1, ESPN, TGIF2LY, TDRKH, DMC1, NEIL2, SPOCD1, AFG1L, RNF212, SHOC1, MYH7B, PNLDC1, DCAF12L1, ZNF543, CHD5, TMEM63C, BAZ1A, MDH1B, SIRT6, AK7, RAB11FIP5, M1AP, BAX, ATP2B4, JHY, POC5, CCDC15, TEKT3, KASH5, ZSWIM2, SPATA31G1, H1-6, NR0B1, TLR1, GSG1, TGIF2LX, MROH9, GTSE1, NOTCH1, TTLL2, SPACA3, ARHGAP28, TFDP3, ZFHX4, SESN3, SPATA31D1, CCDC33, USP42
